Paper: PMC9831293
Gene lists read by software from the paper's tables and supplementary files (Rummagene). Names were converted to human gene symbols, whatever the organism studied; row order is not kept.

Column: NIHMS1855552-supplement-Supplemental_figures.pdf-5-Unnamed_0; NIHMS1855552-supplement-Supplemental_figures.pdf-5-Unnamed_2
Genes (5): C2, C3, C4A, C5, C6

Column: NIHMS1855552-supplement-Supplemental_figures.pdf-13-C5_1
Genes (6): C2, C3, C4A, C5, C6, C7
